Gene lists read by software from the paper's tables and supplementary files (Rummagene). Names were converted to human gene symbols, whatever the organism studied; row order is not kept.

Genes (36): AHCY, ALDOA, ATP1A1, CCT2, CCT6A, CLTC, DDX3X, DLD, DLG1, DLST, DSP, EEF1G, ENO3, EPB41L2, EPB41L3, GPR50, HSPA4, IRS4, JUP, LUC7L2, LYZ, MARCKSL1, MPP2, MTHFD1, PCNA, PHGDH, RAB5C, RPL29, RPS2, SCRIB, SLC12A2, SLC1A5, SLC3A2, SNX27, VIM, YWHAZ
Column: 41467_2025_66877_MOESM1_ESM.pdf-1-Suppl_Table_1_Top_hits_for_ABCC4_interacting_proteins_Avi_ABCC4_VS_Avi_ABCC4_PDZ_after_FSK_IBMX_treatment_SAINT_score_0_9_and_FDR_0_05

Genes (28): ABCC4, ADD1, AHCY, CDK1, CKAP5, DBN1, DBNL, EMD, ERLIN2, GIGYF2, H4C4, HSPA5, MAP1B, NPM1, OCLN, PABPC1, PCCB, PLS3, RPL14, SCAMP3, SF3B1, SFXN1, SLC12A2, SMC2, SMC4, SPTAN1, TJP1, VPS35
Column: 41467_2025_66877_MOESM1_ESM.pdf-2-Unnamed_0

Genes (35): ARPC1A, ATG9A, CPSF3, CUL4A, DCXR, DDX47, DLAT, ESD, GBE1, HIP1R, IDH3A, KLC1, LRCH2, MCMBP, NCLN, NSDHL, PAWR, PI4KA, POLD1, POR, PPFIA1, PPP1R9B, RAB5B, RECQL, RHOT1, RPA1, RPS12, SACM1L, SAMM50, SEC61A1, STT3B, SUCLA2, TARS2, TIMM50, TJP1
Column: 41467_2025_66877_MOESM1_ESM.pdf-3-Unnamed_0

Paper: PMC12780066
